Paper: PMC1867822
Gene lists read by software from the paper's tables and supplementary files (Rummagene). Names were converted to human gene symbols, whatever the organism studied; row order is not kept.

Column: 1471-2148-7-63.nxml--Human_orthologue
Caption: In contrast, eighty-three metzincin genes were identified in the zebrafish genome (Table **2**)  Metzincin genes in the Danio rerio genome and their direct ciona and human orthologuesADAM10ADAM17ADAM8ADAM9ADAM11ADAM12ADAM15ADAM19ADAM22ADAM23ADAM28ADAMTS1ADAMTS2 and ADAMTS3ADAMTS5ADAMTS8ADAMTS9ADAMTS12ADAMTS13ADAMTS15ADAMTS18ADAMTSL2ADAMTSL4ADAMTSL5PapilinBMP1TLL1MEP1AMEP1BMMP11MMP23A & BMMP17MMP1/3/8/10/12/13/27MMP14MMP15MMP16MMP24MMP2MMP7MMP9TIMP2
Genes (36): TIMP2 MMP7 MEP1B ADAMTSL4 ADAMTSL5 MMP11 ADAM12 ADAM8 ADAMTS9 ADAMTS13 ADAM19 ADAM15 ADAM23 ADAM10 ADAMTSL2 TLL1 MMP15 ADAMTS5 MMP9 ADAMTS18 ADAM17 MMP24 ADAMTS12 ADAMTS15 BMP1 ADAM11 ADAMTS8 MMP2 MMP16 MMP14 ADAM22 ADAM9 MMP17 ADAM28 ADAMTS1 MEP1A
